Source: Rummagene, which extracts columns of genes from supplementary tables. Genes are given as human symbols even where the study used another organism, and not in the table's order.

Genes (168): TLCD5, WNT2B, SNCB, PIGZ, TMEM238L, SCHIP1, ELAVL3, KCNU1, RGS10, TXNIP, WNT10B, ABLIM1, UMODL1, PRKG2, UBP1, TRIB1, LMNTD1, POU2AF3, POLR2M, KLRC3, FOXN4, TGM3, ANGPTL2, KCNK15, SESN3, COL5A2, CYTH3, TESPA1, SKA3, KLHL32, ZNG1E, UGT2B15, LNX1, TRIM22, PLEKHS1, MXI1, GIPR, NUDT4, BTLA, AQP12B, ZMIZ1, ZFP36L1, NR4A2, SATB1, SDC4, SRGAP3, POLR1D, MCAM, FAM47E-STBD1, PLGLB1, ANKRD16, NGB, LRRC31, CMBL, FOXN1, MBOAT1, DIMT1, MTCL3, RBM7, GLS2, EMX1, FAM221B, TDP1, ATP2B2, NOP58, APLF, ARRDC4, RASGEF1C, TRIM38, WNT2, SLCO3A1, CNKSR3, ARHGAP20, RAP2B, CCNG2, TM2D3, SLC25A27, TAF4B, COL14A1, TRNT1, LRIG3, RPGRIP1L, TNFSF15, MECOM, SYK, ABRAXAS1, C1QTNF6, MAPRE2, OR51B5, ACY3, TSEN2, MICB, ABCC5, CSRNP3, CDH26, BMX, DTX4, NABP1, FFAR2, ZNF783, EFCAB10, LMO4, FAM216A, SERPINI1, TP53INP1, ANKRD13A, GPR149, PLA2G2A, EFCAB5, GIMAP2, SLC30A10, OSR2, SIX2, ATP2B1, KLF10, CD200, ADAT2, EFCAB11, CPA6, POGLUT3, SPTLC3, ZHX3, SLC46A1, EXPH5, LPCAT4, DLGAP2, OPRK1, PRR3, SLC3A1, SEZ6, B3GNT6, CDON, NFKB1, STING1, MAST1, BBC3, ARK2C, AR, NR1D1, PRAC1, LRTM2, LRRC4C, PLA2G2F, RASA4B, TRIM45, IL1RN, RIPOR3, CALML5, PCMTD2, GADD45A, CDC14A, CCDC83, TOX3, GRM4, ASZ1, PCED1B, DBP, ABTB2, LIX1, PDGFRB, SAMD4A, TRPA1, MYC, NFATC4, MEX3A, MBNL2, STXBP6, SMAD3
Column: CTM2-14-e1531-s001.xlsx-Table_S2-Unnamed_13
Caption: to screen the possible genes that may contribute to the progression of PCa (Figure **S1A,B**)  Supporting Information  Click here for additional data file

Genes (10): CD109, TEX264, FBXO2, ITM2B, ANTXR1, ZNF593, DNPH1, TNNC1, H3C15, CDK9
Column: CTM2-14-e1531-s001.xlsx-Table_S5-Unnamed_5
Caption: to screen the possible genes that may contribute to the progression of PCa (Figure **S1A,B**)  Supporting Information  Click here for additional data file

Paper: PMC10785194
